Paper: PMC5370023
Gene lists read by software from the paper's tables and supplementary files (Rummagene). Names were converted to human gene symbols, whatever the organism studied; row order is not kept.

Column: oncotarget-08-17070.nxml--Candidate_genes
Caption: gene fusions were detected (Supplementary Table 4). Large fragment deletions occurred mainly on chromosome **1**  Variants of large chromosomal fragments and candidate genes located in these regions□CCHCR1DAXXFOXQ1MRPS18B, SLC44A4SLC44A4DDX39BDDR1NOTCH4LOC100288162BCL2L13HDAC1, KDM1A,KDM4A, CSF1,ARID1AIGFBP5SMARCAL1CASP8, CASP10,BARD1, IGFBP5,TRIM26CCHCR1, MDC1EFNB2NF2, BID, BIK, CHEK2, SMARCB1NF2, BIK, SMARCB1, CHEK2NF2, BID, BIK, SMARCB1, CHEK2
Genes (13): ARID1A, BCL2L13, CCHCR1, DAXX, DDR1, DDX39B, EFNB2, FOXQ1, IGFBP5, NOTCH4, SLC44A4, SMARCAL1, TRIM26
